Paper: PMC11184722 (part 2 of 2)
Source: Rummagene, which extracts columns of genes from supplementary tables. Genes are given as human symbols even where the study used another organism, and not in the table's order.

Column: 12967_2024_5378_MOESM5_ESM.xlsx-2E-Gene_Symbol
Genes (340): ERN1, LAMA1, CPS1, AGXT, CLTB, NMRK2, RPL36A-HNRNPH2, SDC3, ITGA2, DEGS2, SEMA3G, MPZ, NCF2, ADRA2C, EMP1, TNNT2, GNAZ, NPY4R, IL6R, FOS, ARHGEF4, PIP5KL1, SLC6A12, CALML4, SOX2, GCLM, L1CAM, SERPINF2, NPR2, COL27A1, LCT, RGN, AOC2, APOH, TMEM86B, MT2A, HK2, PLIN2, GPCPD1, CRB2, SPN, CCNE2, H2AC20, SLC2A1, TMPRSS2, DUSP6, COL4A1, ERLN, MYH3, ADRB1, HMOX1, RIMS1, ETNK2, LUM, SPTSSB, CR2, DUSP4, KNG1, TPH1, DLG2, SERPINC1, ADH4, NT5M, ADCY5, CPT1A, CADM1, ALPG, CACNB4, IHH, OAT, PRKCG, SAT1, CYP27A1, OASL, MST1, STMN1, MYH7B, H3C10, FGG, TUBE1, CLDN16, PLA2G4D, MGLL, DGKE, LAMC2, ABCC3, H2BC12L, KRT13, APELA, RAB27B, RASA3, CGN, HES2, MMP1, SULT2A1, PSD, ADPRM, ISG15, ATP1B2, MYCN, MYC, MYL7, P2RY2, NR4A3, DUSP5, NR4A2, APOA4, PMAIP1, STS, CTH, MSX2, FGA, NOS3, BMP7, RASGRP2, DNAH2, KIF26B, PDE6A, NFASC, MYO7B, CD8A, MST1R, ETV4, AKR1C2, CA3, PEDS1-UBE2V1, SLC1A2, NPY4R2, RNF103-CHMP3, AHR, KCNJ13, GHRHR, THBS1, P2RY6, GLDC, NKD1, H2AC11, WNT10A, PTH2R, RYR1, ARRB1, PLIN4, MBL2, H2AX, CYP1B1, PLXNC1, EMP2, FOSL1, AKR1C1, SEMA4A, KLF5, MYH4, DDIT4, TNNC1, PSD2, SOAT2, H2AC19, AREG, MOCS1, CALM3, BMP6, DIO1, PRICKLE2, GLUD2, PINK1, CREB3L3, AXIN2, FMOD, TFEB, TUBAL3, DGAT2, GULP1, BIRC3, CCR1, DNAH1, ADH6, RRM2, COL4A2, GIP, GTSE1, MT1F, UPK3A, KLF4, TAC3, IGF2, ADORA1, CLDN2, HOXA11, FGD3, CYP26B1, GPC4, AHNAK2, JAG1, TRIB3, HPGD, CTRL, H4C11, RAB31, TPK1, MYL9, TNFSF13B, AMOT, ITGA7, CIDEB, AKR1B10, CACNG8, KCNQ4, SHH, CYP1A1, GCLC, GPAT3, NOS2, APOC3, TXNRD1, SLC27A1, PPARGC1B, CST1, IL2RG, SPTLC3, GABBR1, SOS1, HSD3B1, SSTR3, GLUD1, MFGE8, PRPH, EDA, H2AC18, H3C8, IL1A, SLC7A11, PPP2R2B, TCIRG1, NT5E, CAB39L, TLR7, EGR1, UGT1A1, SSTR2, AQP1, FCER1G, ALDH1A3, SPP1, PROC, HSD17B1, GNG4, ALPP, H2BC11, FN1, CDKN1A, DAB2, MMP24, CDKN2C, SLC2A2, S100A10, ABCC2, KAT2B, HSD17B2, VIPR1, MYL11, PTPRS, HOGA1, SSTR1, PCYT1B, PDE4D, UGT1A10, FGB, PIK3CD, LOC102724334, TK1, VEGFA, ATP6V0A4, MT1X, MACROH2A2, WNT6, SMPD1, LDHD, EHD1, KCNN4, FGF18, LIPG, KCNJ8, CDC25B, HRK, SOCS1, EGR2, BIRC7, CPA2, CYP4X1, TNNT3, EREG, BMP8A, UGT1A9, KIF20A, ROR1, FMO4, UNC13A, NODAL, TAC4, HAVCR2, RGS3, AVPR2, EPHA4, GDPD1, ABAT, F10, ACSS1, GPX3, TNNI2, QPRT, SERPINE1, CACNA1H, HMGCS2, ABCG2, MSX1, INMT, MGAM2, VAMP8, CLDN19, ENTPD8, PPARG, HSPA6, KIF21B, TRAF1, GSTO2, CXCL8, GRIK4, VDR, GFPT1, HEY2, ABCC9, VWF, FGF23, GCM1, BTC, PLK3, DKK1, GDF15, PLA2G4F, ANGPT2

Column: 12967_2024_5378_MOESM6_ESM.xlsx-S2B-Protein_name
Genes (43): IL2RG, COL18A1, CALML4, COL4A1, TXNRD1, PPARG, GNG4, WNT6, FGF23, SLC2A1, FOS, CDKN1A, COL4A2, MYC, RASGRP2, FGF18, PMAIP1, SOS1, MMP1, HEY2, PIK3CD, BIRC7, TRAF1, ITGA2, CALM3, WNT10A, GSTO2, PRKCG, SHH, CXCL8, HMOX1, IGF2, FN1, ADCY5, LAMC2, CCNE2, BIRC3, IL6R, AXIN2, LAMA1, KNG1, NOS2, JAG1

Column: 12967_2024_5378_MOESM9_ESM.xlsx-Figure_4D-Gene_Symbol
Genes (1600): CST1, NME1-NME2, PEX7, CALML4, RPLP2, JAG2, H3C6, F12, FGG, BRCC3, LRP5, MAP1LC3B2, MT-CO2, PPP2R5C, ARID1A, AMOTL1, ZCCHC7, NFKBIZ, FBXL3, TTN, HSD11B2, ACYP1, CBLB, TFDP2, MYO9A, CLDN16, PTGS2, RPS6KA3, RPL10A, PNKP, CHST6, ZNF233, SNX33, SIPA1L3, SLC26A2, FRMD1, MAGI3, RPS25, TOB2, RELB, TLR2, ETNK1, NRTN, FARSB, PUM1, EEF1G, NPFF, SFMBT1, IGF2R, SMAD1, CARD6, H3C8, NT5C3A, SLC39A4, H2AC19, ALDH6A1, SETDB2, MYC, NCOA1, ARFGEF2, SARS1, UGDH, CARD14, EIF2B3, NFASC, ALG1, PLK3, VDAC2, NPR2, TGIF1, ASPNAT, HBEGF, FZD4, BTG1, RFNG, CREBBP, ZNF66, NGFR, CD68, BATF2, GADD45A, HBA2, SLC36A1, PLPP1, SCO2, GIPR, RAPGEF2, LCT, H2BC11, RHOD, RPS29, TP53INP2, RPL6, LTB4R2, COX6B2, P2RY6, CKMT1A, ATG4D, RPS8, CKS2, LIPT1, ATP7A, AP1S3, PHLPP2, BMP6, ALPG, MAPK11, ASH1L, KRT17, SLC16A3, BMP4, DSP, SLC44A5, ACOT1, PRSS2, RGL1, FLOT1, PLCB1, RPL24, RPL32, RELL2, ADORA1, ALDH1A3, CXCL8, CYP4X1, SH2D2A, KCNJ4, FGFR3, UBE4B, HIPK1, VDR, MRPS21, BICDL1, TRPV3, PRICKLE2, NEU4, CHKB, PRSS3, SLC29A2, AQP7, SPP1, ALDH3B1, MRC2, ARSG, WNT9A, IYD, NAPSA, CACNG6, MAP2K2, UGT2B15, ZNF420, MOCS1, GRIN1, NDUFS8, MPST, SEMA3A, NAT1, GMPPA, WNT10A, CLDN23, HES4, SLC22A4, AP4S1, RASAL2, GPAM, SQOR, RYR1, RASGRF2, EREG, LSS, GOT1, PIGZ, NAMPT, KIDINS220, RNF43, MYLK, MYO1D, NDUFAF4, REG4, PLA2G4B, ZNF112, PIK3R1, XCR1, MOGAT2, NUMBL, RRAGB, RPL36A, TF, COX4I1, PLPP5, IL13RA1, UGCG, CNGA1, DRD2, IL4I1, GLUD1, ACADVL, SYNGAP1, NGEF, MPZ, PRDM7, SERPINF1, RPS10, APOA1, ZNF782, ABCA1, RNASEL, PILRB, ADRA2C, LARS2, DGKD, RPL7A, PLCB2, PCNA, TLN2, FER, CACNA1D, MTCP1, AOC1, AHR, PPP2R3A, RPL23, CGN, CYP2C19, APOB, FLNA, YY2, DNAJA1, WNT4, ADA, LATS2, CDC14A, ADCY1, PCGF1, CD14, LIPT2, PIGL, PKP2, RPSA, PDGFRB, GPR83, MMP15, CHAC1, NME2, PGM2L1, CCR1, FGFR2, PPA1, SSR3, EP300, CREB3L2, NAIP, TAC4, VEGFA, ASMTL, MEF2B, NPR1, DEPTOR, AGT, RPS16, PPP3CC, EPHA2, PLA2G3, BIRC7, MAPK12, ARL8A, MICB, DICER1, NPL, HERC1, NR4A1, RPS17, PSD4, BANK1, ST3GAL1, ITGB4, LIG3, ZNF713, IL1R1, FOSL2, PEX14, IL6ST, SLC25A29, CHST9, GATA4, PREX1, FOSL1, ATRX, LDHD, ALG3, PDE6A, ST3GAL6, KCNK10, KMT2E, KIF17, RPL3, RIPK2, BCL2L11, PLPP3, AMOT, EGLN1, EIF2B2, DEPDC5, APOH, KIF1B, GDPD1, TUBB4A, NT5M, NR3C1, HERC2, CLDN19, HGSNAT, TRPM6, EDN1, PLAUR, RAMP2, SMAD6, UQCRC2, ZNF776, A4GALT, KLC3, JUNB, ASIC1, ENTPD8, SNAI1, RAD51B, CUL1, ARSA, RXRA, CERS5, NDUFS7, RBCK1, ISG15, CDK2, RILP, GBP2, TNFSF9, CDC14B, CACNG8, MID1, CHD8, KCNN4, ZNF311, GCM1, SULT2A1, LDLRAP1, EBI3, BCL3, UQCRH, ELMO3, FZD1, DPM3, RIN1, UNC13B, GRIK5, TPM2, LAMB2, AKR1B10, PTPRD, TENT4B, RPL23A, SLC44A1, LIPG, UQCRB, ENO3, APOL1, S1PR2, DAB2, PBX1, CASP4, KIF26B, TSLP, KITLG, UBE2F, CHST13, PPM1D, HPGD, LATS1, ALB, U2AF1L4, UIMC1, TGFBR1, MYO10, CR2, ITGA2B, MMP24, HEG1, TXNRD1, ORAI3, CTSS, LAMA1, MT-ATP6, COL2A1, SDC2, MTTP, EPN3, DNAH3, PTTG1, ABCC9, MTMR4, TIMP1, ASNS, ZNRF3, DYNC2LI1, ULBP2, EGR1, RHOBTB1, NR3C2, FUT3, PREP, UCP1, PMAIP1, COL6A1, DLG1, RACK1, NFIL3, TREH, KNG1, SMC1A, RPL27A, GPR161, SARDH, RPL18, RPL13A, BTD, BMPR2, PBRM1, GDF7, FXYD1, MAP3K11, ALPP, RAB9B, AFP, ACADSB, NT5C, CHRNA2, IL15RA, EMD, EDEM2, RPL31, RPS26, AOC3, DNAJC6, DUSP6, DAPK1, BTRC, RPL19, MACROH2A2, MDM4, PEMT, HSD17B11, FREM2, RELT, CRPPA, ERO1B, MICA, SLC44A3, RIPK1, SEMA4B, FUS, FTCD, ENPEP, RRAGD, TUBE1, RORA, CDX2, PLAAT3, UPK3A, RPS9, HOMER2, SAMHD1, GNAZ, GTF2I, NTHL1, EMP1, PSD2, GLUD2, POLL, GYG1, CERK, SEMA3C, MAML2, ZNF17, TRPV1, CDC20, H2AC18, ADCY5, MTHFD2, HESX1, PAQR8, SIN3A, MRPS15, RPLP1, ALOXE3, PDCD1, PROM1, FARP2, TTR, GHRHR, DOLK, PFKFB4, SERPINC1, JAG1, ATG9B, TG, RPS11, SSR4, COL6A2, HCN2, CHST12, MRPL12, CLOCK, MYLK3, ST3GAL2, CXCL3, DUSP3, IFIT1, MYO7A, RPS3, BCO1, DYNC2H1, GLI1, UCN3, SOX2, TRPC3, QRSL1, RENBP, GDF15, MAP3K1, RPS6, ZNF273, KDM2A, MGLL, SCN4B, ETV5, WNT5A, MYL12B, DNAH6, LAMP3, RPL18A, CHST14, DNAH14, PIP4P2, KIF2C, CPLX1, FUT2, MAML1, H4C8, PPP3CA, PIP5KL1, SSTR5, NPW, TNFRSF21, IMPDH2, TRIM32, NECTIN3, SIRT6, VIPR1, PIK3AP1, TUBB2B, NOTCH2, ST3GAL4, FRAS1, SEMA6B, CTH, C5AR1, IARS1, SOAT2, CACNB4, NR4A2, REST, MICOS10-NBL1, EGFR, ZNF708, TXNDC5, TRIP10, UBC, PARVB, SIL1, ST3GAL3, CFTR, ATF4, CASP2, RPL26, SCN1B, ZFHX3, NCOA3, EMP3, DYNLL2, ZNF780B, PAH, SLC27A3, PHF10, SETD1B, SAP30L, AREG, ZNF611, FGB, PHKG1, BIRC3, XDH, TNNI3, MRPS10, SLC2A2, AIFM2, HES6, AKR1C1, HOOK3, ZNF136, LIAS, F10, FHL2, RPL4, ECSIT, KCNK5, TICAM1, RPS5, OSCAR, STAG1, DGAT2, DUSP4, CDKN1C, MCM6, AQP3, MAVS, DVL1, TSPO, MECOM, DOCK1, CAT, DDIT3, HERC3, SLC38A3, KDM2B, ACVR1C, GRIK4, PLXNA1, AMDHD2, LAPTM5, MRAS, TERT, PAOX, KIF21B, CDK7, ERBB2, ZNF74, ATP1B1, FGD3, ACSS1, BTG3, CAB39L, NSD1, RPL35, MYCN, POLD4, ARHGEF18, ANK3, SLC3A1, LUM, IQSEC1, CCNE2, HSPG2, TJP3, RPS3A, ZFP36, SMPD3, AMY2B, PCYT2, TRPM4, POLR3D, NOX1, ME1, LMNB1, COL4A4, RPL11, PEDS1-UBE2V1, DLL3, UGT1A5, CKMT1B, RPL28, HCFC2, PPP2R2B, RPS15, FES, FRMD6, RPL9, ROR1, RPL17, PARP4, MT-CO3, FLCN, TFEB, TLE6, ABCG2, OAT, IL12A, CLN5, RPL37, TAOK1, OR51B5, AGPAT3, MRPL2, LPCAT3, POLR1E, LGR5, KIFC3, CDKN2C, ZNF417, RPL36A-HNRNPH2, TRAP1, SKAP1, ALDH4A1, ALDH5A1, SMCR8, FCER1G, ZFP36L2, LPCAT4, GNAO1, CDT1, C1GALT1C1L, CCR10, APOA2, CPA2, MYD88, MYH9, RPL34, NDUFAF5, GYG2, DDIT4, SUPT3H, ITPKA, CAMKK2, ATP7B, ULBP1, ZFYVE16, DNAH2, EEF1A2, GNG7, RPS10-NUDT3, TLE4, BORCS8-MEF2B, MTHFD1L, IQCE, AK9, RRAS, REV3L, PPARG, PHOSPHO1, TP73, MED13L, CA8, TEAD2, ARTN, MAN1C1, IL34, ADM2, ZNF81, GPCPD1, VASP, DGKQ, ADPRM, RAB3A, BHLHA15, MAN1A1, SORT1, ZNF573, NFKB2, RPLP0, STS, YBX3, ADI1, AARS1, APAF1, TP53I3, PLCD3, GARS1, MAP4K3, PGAM1, TMSB4X, RPS24, PSPN, CARS1, ST6GAL1, TCN2, ACE, H3C4, PPARA, CTNS, MAP4K4, DEGS2, KCNE3, CHPF, PHLPP1, SESN3, KCNQ4, ABCD1, EDAR, GFPT2, TLE1, SMPD2, SHMT2, OAS1, RAB11FIP3, KYAT3, CKB, CD8A, CHST7, ATXN1, PGAM4, H2AC8, TNFSF10, CLDN4, CD44, HMGCS2, KLC2, RPS20, RPL10, L1CAM, CFB, MAP2K6, UBE2C, SYK, SKP2, MT-ATP8, IL11, LAMC2, NKD1, UPP1, YAP1, MARS1, PAQR6, MKNK2, NOS3, MAPT, CLDN2, BTG4, RPS7, RPL14, IL18, ACTG1, OR2A4, B4GALT3, CEBPB, DDX6, ACTR3C, GAD1, SEMA3F, B4GALNT2, ANGPTL4, TCF7, SMAD7, SPTSSB, SIRPB1, PDE3B, GADD45B, ABCC6, CYBRD1, VGF, NKX3-1, PTH1R, SLC22A5, NRXN3, NMD3, UGT1A1, MYL12A, CHST15, GBP3, CDK14, ASPA, RARB, PTGES3, CLPB, SPDYE18, WNT10B, APOC3, AR, ANAPC10, GCNT1, HCN4, THBS1, IL1R2, PSD, UGT2A3, EMP2, DBI, MSX2, DAG1, OAS3, HSF1, GUCY2C, MT-ND2, HUWE1, PXMP2, ATXN1L, KLB, GBE1, CSF1R, PARVA, RNF41, GRID1, SESN1, CYP4F3, HAL, MAT1A, ADSS1, GALNT5, B3GNT7, CBLC, ARHGEF2, APLN, RPS13, PSAPL1, SGK1, TPP1, EEA1, SLC7A8, ACTA1, OPTN, CTSK, APOA4, ITGA7, DBF4, SLC44A4, SKI, DPM2, PER1, TMEM258, ACHE, TM7SF2, RIMKLA, ST14, WASHC2A, MAP3K4, BNIP3, LIF, DBT, FAU, ZNF641, ARRB1, EHHADH, TNFRSF12A, CDKN2D, B3GNT3, KRT20, AMH, MRPL21, DGKE, KDM3B, MYLK4, TRPM7, ANTXR2, SQSTM1, CRB2, KMT2D, MYH10, TNNI2, IL17RA, DUSP2, DAO, CYP2S1, CHKA, TYMP, COL7A1, WASHC2C, RPL13, UBE2M, HIPK2, HNF4A, HOXA11, DIAPH1, BCKDHB, SEPTIN5, POLA1, HYAL3, PABPC1L, OASL, CA9, ACOT2, DDC, PLAU, RRBP1, FEN1, ARID2, DNAJC10, GAL, NRCAM, ZNF268, ITGA5, HLA-DOB, GNRH2, SCD5, TUBB3, ITGA1, CHCHD10, LLGL1, GALR2, MED30, ABAT, RDH16, ZNF764, PTCH1, UGT1A6, MRPL10, GTF2E2, PPP1R15A, ETV4, MYLIP, TNFRSF19, PIK3C2B, RPS4X, PDK2, PRICKLE3, CIRSR, RPS15A, MPC2, PLIN2, RPL29, TOPBP1, CLN3, HSPA5, SDC3, ABCA5, AKAP13, CDK6, CIDEC, C2, PIM1, DUSP9, UCHL1, WIPI1, SLC7A11, GART, POLB, CHRNA4, KLF2, POLR1H, FYCO1, KRT10, TMEM86B, BMP8B, IPMK, SIRPA, GSTO2, FOS, GPX4, BMP8A, PTS, P2RX4, HSPA6, GALNT1, PNPLA3, KDELR3, CYP1A1, DNMT3B, CYCS, SLC11A2, HSD3B1, RAPGEF6, PROS1, MYO5A, TNFRSF1B, RAPGEF3, COL4A3, SLC39A14, MED13, BAAT, SLC27A1, PTGER2, ARHGEF26, CDK1, FABP6, NCOA4, SMARCA2, AFF1, ASXL2, PIK3CD, NHERF1, TXNIP, ARPC2, MT-ND6, NR1D1, AP1M1, GSTA2, MT-ND4L, FMO4, TIAM1, GM2A, POLR2I, SHC3, RPL37A, ACSM3, KAT2B, TNFRSF1A, PCYT1B, BCL2L13, VPS33A, SLC12A2, SSTR3, LTBP1, ARG2, CEBPA, F7, SIPA1, MVB12A, CYP27A1, CLCN5, ALDH1L2, NOTUM, GFPT1, DSE, ZNF225, CIC, CSGALNACT2, UNC13C, CACNA1H, RHOBTB2, PPP4R3B, DUSP8, EXOSC1, WWTR1, CD79A, RPL21, PIKFYVE, MAGI1, UNC5B, FUT1, GALNT6, ZNF189, NQO1, LIPA, ZNF551, AMACR, POU5F1B, TGFB3, CCND2, PRPH, IL11RA, NTN4, IFITM1, AGAP9, BCL2L2-PABPN1, GSTA1, POLE, RPL30, RDH5, JARID2, DHFR, MST1R, IGF2, MIOX, SPTLC3, RPS2, DGKK, KLK1, CADM1, APIP, KIF1A, POLR2J3, MCM2, FOXP1, PLOD2, H2AC11, RASA3, MOGAT3, ZNF45, PLXNC1, SLC1A2, TBC1D4, DHRS3, MFNG, ACSL1, LTA4H, ZNF595, RGCC, RPS28, G6PD, GPX2, ARHGEF12, UBE2S, APC, NFKB1, FZD6, KIF24, PPP2R1B, KIF13A, DNAH11, SCD, CORO1A, TMPRSS2, NACA, ITPR2, PDPK1, ALOX12B, CKS1B, XYLB, GNPTAB, MYL11, HIPK3, VPS41, BBC3, FGF23, HFE, ICAM2, LNPEP, AGL, BCL6, ZNF442, ADCY9, ITGB5, EIF3E, VMP1, MLXIP, SLC40A1, VPS28, CNTNAP2, RAB9A, SLC2A1, KLC4, GRK2, MYO5C, DUSP5, EPO, RPL35A, HSPA9, PIK3R2, LIG1, NCOA7, ABCB1, AGXT, MYO7B, NDUFAF3, LAMA3, ACOT7, PAQR5, PROC, SLC2A5, RASSF6, PNPLA7, ATG2B, CROT, DTX3L, GAB1, ZNF124, SLC26A1, CCR6, UBA52, NLRP1, POLR3G, CREB3L3, PRKDC, CYB5R5, KIF3B, FOSB, SLC25A6, EIF4EBP2, FTL, PIGP, SPRY2, MCM4, ARID1B, TNNT2, MTHFR, SORBS1, XPNPEP2, GATM, APOC2, CLCF1, PORCN, BCOR, PPP1R14A, CYP26A1, RFC4, ACVR1B, IQSEC2, AK6, UBXN1, C1R, ATP6V1C1, H2BC21, DGLUCY, ZYX, TACR2, AMOTL2, PXMP4, SLC1A1, PLA2G2A, EIF4EBP1, ID1, HSD11B1L, NDUFAF2, DHCR24, EVL, DHDH, PANX1, NCOA2, BUB1B-PAK6, SPN, PRKCG, GRK7, RGN, UBE4A, ZNF778, HMGCS1, HRK, IL32, MAF, ARSB, RPL27, IL9R, ADH4, DDX3X, STARD9, POLR2A, IRS1, LRP2, GCLC, PGAP1, RPS12, ARHGEF4, GPLD1, H2BC8, ADH6, BACE1, RAB11FIP4, PHF1, BHMT2, TRRAP, KLHL13, AK4, DPAGT1, BAIAP2L1, ERC1, SRM, SLC16A10, RPS27, COL4A5, IL2RG, TRIB3, ICAM1, PLCG2, CLDN9, RPS18, VAMP2, ARAP3, SUGT1, ZNF169, H2BC15, KIF9, CCNH, CD55, BICDL2, GCNT3, ZNF221, MARVELD3, MYH4, ARMC5, COL3A1, VSIR, VPS18, TNNT1, CES1, SH2B2, POLR2J2, FMOD, LGR4, C1S, FNIP2, SPATA13, FLNC, ABRAXAS1, ATM, PDX1, KAT6A, TNFRSF11A, SHANK2, SERPINE1, PDGFC, DYNLT2, DMXL1, FHIT, CIDEB, H2BC17, INHBE, RPS21, GALNT4, DGUOK, NAPEPLD, WNT7B, PDE9A, PFKFB1, PITX2, MGAT4B, MDH2, P2RX5, ERCC6, ROCK2, TRAK2, SSTR1, IP6K1, TUBB2A, SMPD1, RPL38, H2AC25, PLAAT2, SLC6A12, EHD2, LPIN3, FMO5, PROCR, GALM, RSL24D1, OLR1, ITGA9, TNFSF4, INPP1, MGAT2, PTPRM, HDDC2, PLPP2, CYFIP2, CYP2B6, WARS1, OXCT2, HHEX, GPD1, WNT5B, GLUL, ERN1, EGR2, PLOD3, SFRP5, CHSY3, SLC19A3, RECK, CACNB1, GLDC, COL17A1, GXYLT1, SERPINA1, LDHA, PEX11A, UGT1A3, HTR1D, GBA1, SERPINF2, SSH2, BMF, EDA, RAB31, BIK, TFAP4, NFATC2, RPS27A, GNE, TNFRSF9, P2RY2, RPL36, KARS1, COL5A2, AXIN2, DAPK2, ETNK2, BIRC6, EXOSC8, MRPS9, AGAP6, SMO, SLC23A1, MAPK3, AGPAT2, APC2, HOGA1, RPS14, FTH1, CDH1, CPT1A, RPL39, FKBP4, RAET1L, ZNF223, ST6GALNAC4, AUTS2, MLX, IL37, CHRNA10, MGA, NFKBIE, RPL41, FRS2, TLN1, VANGL1, PAX5, COL11A2, ABCC3, COL12A1, ARHGEF11, ATP6V0A4, GNS, REL, SLC3A2, SAT1, PODXL, NR5A2, ENPP7, GNRH1, UGT1A4, GPX3, GLYCTK, PPP2R3B, PCK2, KCND3, IL1RAP, ANG, WNT8B, DIO1, PPP1R3B, EFNA4, KRT19, HLA-E, ATP6V0D1, RHOG, ANK2, ARFGAP1, B3GLCT, ARLN, HBA1, MMP1, PTPRS, NKD2, ADCY10, AKR1C2, SLC34A1, HNF1B, SLC1A3, SEMA6A, AKT3, HCN3, RPS23, YARS1, MLYCD, ACE2, DNM1, CYP2U1, PDK3, DKK1, PCK1, RPS19, ESR2, TNFRSF10B, SRSF8, PAPSS2, RPL22L1, UNG, H2BC10, RAD23A, SSH1, P2RY1, SPHK2, MAP3K8, RPL12, AHNAK, SLC25A5, KRT15, GABBR1, SIK2, SULT2B1, CHAD, BCL2L1, ZNF253, GCLM, GLS2, POLR1D, MT-CYB, HYI, TECPR1, MAN1A2, TNFSF13, EIF3H, RPL8, APOBEC3A, PSD3, KRT18, PLA2G12B, CDA, KMT2C, ACADM, TRIM71, RPL7, CXCL1, SMOX, ALG11, BMPR1A, DHFR2, ZNF433, WASHC5, MAPK1, GPAT3, GABRE, ETHE1, ALDH1L1
